Paper: PMC9850604
Gene lists read by software from the paper's tables and supplementary files (Rummagene). Names were converted to human gene symbols, whatever the organism studied; row order is not kept.

Column: 12935_2023_2852_MOESM3_ESM.xlsx-MS_secretomes-Gene_names
Caption: ~6600 peptides, mapping to a total of 688 unique proteins (Fig. 6A, Additional file **3**)  Additional file 3. PSC-secretome data
Genes (817): AARS1, ABI3BP, ABRACL, ACAN, ACAT2, ACLY, ACOT7, ACTB, ACTG1, ACTN1, ACTN4, ACTR2, ACTR3, ADAM10, ADAM9, ADAMTS1, ADAMTS12, ADH5, ADISSP, ADSS2, AEBP1, AGRN, AGT, AHCY, AHNAK, AHSA1, AIMP1, AK2, AK3, AKAP12, AKR1A1, AKR1B1, ALCAM, ALDOA, ALDOC, ALPK3, ALYREF, ANXA1, AP2A1, AP2B1, AP3B1, APEH, APEX1, API5, APOC3, APOM, APP, ARCN1, ARHGAP1, ARHGDIA, ARMC5, ARPC1B, ARPC2, ARPC3, ARPC4, ARPC5, ASL, ATOX1, ATP5F1A, ATP5F1B, ATP6AP1, ATRN, AXL, B2M, B4GALT1, BAG3, BASP1, BCAT1, BGN, BLMH, BMP1, BMPER, BOLA2, BPNT1, BST1, BTD, C1QBP, C1R, C1S, C7, CACYBP, CALD1, CALR, CALU, CAP1, CAPG, CAPN1, CAPN2, CAPNS1, CAPRIN1, CAPZA1, CAPZA2, CAPZB, CARS1, CAST, CAVIN1, CBR1, CBX3, CCAR2, CCDC124, CCDC80, CCN1, CCN2, CCT2, CCT3, CCT4, CCT5, CCT6A, CCT7, CCT8, CD109, CD248, CD44, CD59, CDC37, CDC42, CDH11, CDH13, CDH2, CDV3, CFAP91, CFH, CFL1, CFL2, CHI3L1, CHID1, CHORDC1, CIRBP, CLEC11A, CLEC3B, CLIC1, CLIC4, CLSTN1, CLTA, CLTC, CLU, CMPK1, CMYA5, CNBP, CNDP2, CNN2, CNN3, CNPY2, COL11A1, COL12A1, COL15A1, COL16A1, COL18A1, COL1A1, COL1A2, COL3A1, COL4A1, COL4A2, COL5A1, COL5A2, COL6A1, COL6A2, COL6A3, COL7A1, COLEC10, COPA, COPB1, COPB2, COPE, COPG1, CORO1B, CORO1C, COTL1, COX6B1, CPA4, CPE, CPPED1, CPQ, CRIM1, CRK, CRKL, CROCC, CRYZ, CSF1, CSPG4, CSRP1, CSRP2, CST3, CSTB, CTHRC1, CTNNA1, CTSA, CTSB, CTSC, CTSD, CTSL, CTSZ, CTTN, CUTA, CYCS, CYRIB, DAG1, DBI, DBN1, DBNL, DCBLD2, DCN, DCTN2, DDAH2, DDB1, DFFA, DKK3, DNAJB4, DNAJC8, DNAJC9, DNASE2, DPP3, DPYSL2, DPYSL3, DSG2, DSTN, DTD1, DUT, DYNC1I2, DZIP1, ECI1, ECM1, EDF1, EEA1, EEF1B2, EEF1D, EEF1E1, EEF1G, EEF2, EFEMP1, EFEMP2, EIF2S2, EIF3B, EIF3G, EIF3I, EIF3J, EIF3L, EIF3M, EIF4B, EIF4H, EIF5A, EIF5B, EIF6, ELAVL1, ELOC, EMILIN1, ENAH, ENO1, ENO2, ENOPH1, ENPP2, EPB41L2, EPRS1, ERAP1, ERH, ERP29, ERP44, ESYT1, ETF1, EXT1, EXT2, EZR, FABP3, FABP5, FAH, FAM3C, FARSA, FASN, FBLN1, FBLN5, FBN1, FBN2, FCAR, FDPS, FH, FHL2, FHL3, FIBCD1, FKBP10, FKBP1A, FKBP2, FKBP3, FKBP4, FKBP7, FKBP9, FLNA, FLNB, FLNC, FMOD, FN1, FSCN1, FST, FSTL1, FSTL3, FUBP1, FUCA2, FUS, G3BP1, G6PD, GALNT2, GANAB, GAPDH, GBE1, GCSH, GDI1, GDI2, GGCT, GGH, GLB1, GLO1, GLOD4, GLRX, GLRX3, GM2A, GMFB, GNS, GOLM1, GOT1, GOT2, GPC1, GPI, GRB2, GREM1, GRN, GRPEL1, GSN, GSR, GSS, GSTO1, GSTP1, GYG1, H4C1, HARS1, HBA1, HDGF, HDHD2, HDLBP, HEBP1, HEXA, HEXB, HGS, HINT1, HMGA1, HMGB1, HMOX1, HNRNPA2B1, HNRNPA3, HNRNPAB, HNRNPD, HNRNPDL, HNRNPH3, HNRNPK, HNRNPR, HNRNPU, HPRT1, HSP90AB1, HSP90B1, HSPA13, HSPA4, HSPA5, HSPA8, HSPA9, HSPB1, HSPB6, HSPD1, HSPE1, HSPG2, HSPH1, HTRA1, IARS2, IDH1, IFT25, IGF2, IGF2R, IGFBP2, IGFBP3, IGFBP4, IGFBP5, IGFBP6, IGFBP7, ILF2, ILF3, IMPA1, INHBA, IPO5, IQGAP1, ISLR, ITGBL1, ITIH4, ITM2B, JPT1, KARS1, KHDRBS1, KHSRP, KPNB1, KRT18, KTN1, LAMA1, LAMA2, LAMA4, LAMB1, LAMC1, LAMP2, LASP1, LDHA, LDHB, LDLR, LGALS1, LGALS3, LGALS3BP, LHX6, LIMA1, LMAN2, LMNA, LMNB1, LMNB2, LOX, LOXL2, LPP, LRP1, LRRFIP1, LSM1, LSM5, LSM8, LTA4H, LTBP1, LTBP2, LTBP4, LUM, MAMDC2, MAN1A1, MANBA, MANF, MAP1B, MAP4, MAPK1, MAPK1IP1L, MAPRE1, MARCKS, MARCKSL1, MAT2A, MAT2B, MATR3, MCAM, MDH1, MDH2, MDK, ME1, MFAP2, MFAP4, MFAP5, MFGE8, MGAT5, MIF, MMP1, MMP14, MMP2, MMP3, MRC2, MSN, MTAP, MTPN, MVP, MXRA8, MYDGF, MYH10, MYH14, MYH9, MYL6, MYL9, MYOD1, MYOF, NAA25, NAGK, NAMPT, NANS, NAP1L1, NAPA, NARS1, NASP, NECTIN2, NEDD8, NES, NIBAN2, NID1, NID2, NLN, NME1, NNMT, NONO, NPC2, NPEPPS, NPM1, NPTX1, NQO2, NRP1, NRP2, NSFL1C, NUCB1, NUCB2, NUCLEOLIN, NUDC, NUDT21, NUDT5, NUTF2, OLA1, OLFML3, OTUB1, OXSR1, P3H1, P4HB, PA2G4, PAFAH1B1, PAFAH1B2, PAICS, PALLD, PAM, PAMR1, PAPPA, PARK7, PARVA, PCBP1, PCBP2, PCDHGC3, PCMT1, PCNA, PCOLCE, PDAP1, PDCD5, PDCD6IP, PDGFC, PDGFD, PDGFRB, PDGFRL, PDIA3, PDIA6, PDLIM1, PDLIM5, PDLIM7, PDXK, PEA15, PEBP1, PEPD, PFDN1, PFDN2, PFDN5, PFDN6, PFKP, PFN1, PGAM1, PGD, PGK1, PGLS, PGM1, PGM2, PGM3, PGP, PIN4, PITPNB, PKM, PLAT, PLAU, PLAUR, PLEC, PLEKHG5, PLIN3, PLOD1, PLOD2, PLOD3, PLS3, PLTP, PLXDC2, PNP, PPA1, PPIA, PPIB, PPIC, PPP1R14B, PPP2R1A, PPP5C, PRCP, PRDX1, PRDX2, PRDX3, PRDX5, PRDX6, PRELP, PRKCSH, PRMT1, PRNP, PROCR, PRSS23, PSAP, PSAT1, PSMA1, PSMA2, PSMA4, PSMA5, PSMA6, PSMA7, PSMB1, PSMB2, PSMB3, PSMB4, PSMB5, PSMB6, PSMD5, PSMD9, PSME1, PSME2, PSPH, PTBP1, PTGDS, PTGR1, PTK7, PTPA, PTPN21, PTPRG, PTPRK, PTX3, PUF60, PVR, PXDN, PYCARD, QSOX1, RAB7A, RACK1, RAD23B, RAN, RANBP2, RARRES2, RBBP4, RBCK1, RBM12, RBM3, RBM8A, RBP4, RCC2, RCN1, RCN3, RDX, REXO2, RGMB, RNASE4, RNASET2, RNH1, RNPEP, RPL12, RPL30, RPL31, RPL4, RPLP1, RPLP2, RPS12, RPS19, RPS21, RPS28, RPS5, RPSA, RRBP1, RSU1, RTN4, RTRAF, S100A10, S100A11, S100A13, S100A16, S100A6, SDC1, SDC4, SDF4, SEC13, SEC22B, SEC23A, SEC31A, SEMA7A, SERBP1, SERPINB2, SERPINB6, SERPINE1, SERPINE2, SERPINF1, SERPING1, SERPINH1, SF3A1, SF3B1, SF3B2, SFN, SFPQ, SFRP1, SH3BGRL, SH3BGRL3, SIL1, SKP1, SLC3A2, SMS, SND1, SNRPA, SNRPB2, SOD1, SPARC, SPOCK1, SPON2, SPP1, SPTAN1, SPTBN1, SRGN, SRP9, SRPX, SRPX2, SSB, SSC5D, STC1, STC2, STIP1, STMN1, STMN2, STRAP, STX12, STX7, SUB1, SUGT1, SUMO1, SVEP1, SYNCRIP, TAGLN, TAGLN2, TALDO1, TARDBP, TARS1, TBCA, TBCB, TCERG1, TCP1, TFG, TFPI, TGFB1, TGFBI, THBS1, THBS2, THBS3, THY1, TIMP1, TIMP2, TKT, TLN1, TMPO, TMSB10, TMSB4X, TNFAIP6, TNFRSF11B, TNFRSF12A, TP53I3, TPD52L2, TPI1, TPM1, TPM3, TPM4, TPP1, TPR, TPT1, TRIM28, TSN, TTLL11, TTN, TWF1, TWF2, TWSG1, TXN, TXNDC12, TXNDC17, TXNDC5, TXNL1, TXNRD1, U2AF2, UBA1, UBAP2L, UBE2A, UBE2I, UBE2K, UBE2L3, UBE2N, UBE2V1, UCHL1, UCHL3, UFM1, UGP2, UROD, USP14, USP5, VAPA, VASN, VASP, VAT1, VCAN, VCL, VCP, VEGFC, VIM, VNN1, VPS26A, VPS35, WARS1, WDR1, XRCC6, YAP1, YBX3, YWHAB, YWHAE, YWHAG, YWHAH, YWHAQ, YWHAZ, ZNF207, ZNF365, ZNF676, ZYX

Column: 12935_2023_2852_MOESM3_ESM.xlsx-Common_87_proteins-Gene_names
Caption: ~6600 peptides, mapping to a total of 688 unique proteins (Fig. 6A, Additional file **3**)  Additional file 3. PSC-secretome data
Genes (87): ACTG1, ALDOA, ANXA2, B2M, BGN, C1R, C1S, CALU, CCN2, CD44, CDH2, COL12A1, COL1A1, COL1A2, COL3A1, COL4A1, COL4A2, COL5A1, COL5A2, COL6A1, COL6A2, COL6A3, CST3, CTHRC1, CTSB, DCN, DKK3, ECM1, EEF1A1, EFEMP1, EZR, FBLN5, FBN1, FLNA, FLNC, FN1, FSTL1, FSTL3, GDI2, GSN, HSPA8, HSPB1, HSPG2, IGFBP2, IGFBP4, IGFBP5, IGFBP6, IGFBP7, ITGBL1, LAMA4, LAMC1, LGALS1, LGALS3BP, LMNA, LOX, LOXL2, LTA4H, LTBP2, LUM, MFAP5, MMP1, MMP2, NUCB1, PCOLCE, PFN1, PKM, PLOD1, PNP, PSAT1, PTX3, QSOX1, SERPINE2, SERPINF1, SERPINH1, SPARC, STC2, TGFBI, THBS1, THBS2, TIMP1, TIMP2, TLN1, TPI1, TPM4, VCAN, VCP, VIM

Column: 12935_2023_2852_MOESM3_ESM.xlsx-Nine_common_proteins_in_top_25-Gene_names
Caption: ~6600 peptides, mapping to a total of 688 unique proteins (Fig. 6A, Additional file **3**)  Additional file 3. PSC-secretome data
Genes (9): ACTG1, B2M, COL1A1, COL1A2, FN1, IGFBP7, SPARC, TIMP1, VIM
